Paper: PMC3050629
Gene lists read by software from the paper's tables and supplementary files (Rummagene). Names were converted to human gene symbols, whatever the organism studied; row order is not kept.

Column: v1.xml-Table_2-Gene
Genes (7): MAL RANBP9 PRPS2 HNMT SRPRB L3MBTL1 DGCR2
